Source: Rummagene, which extracts columns of genes from supplementary tables. Genes are given as human symbols even where the study used another organism, and not in the table's order.

Genes (242): PIK3AP1, RFX6, TSPYL2, HK1, YPEL2, IGF1R, TPD52, PARVA, UGT8, DUOX1, ADD3, HOMER2, TMPRSS2, LAMA1, TEX2, ABCC1, CPAMD8, PMEPA1, GREB1, PLA2G5, ITGAV, RAB3B, RASSF8, TBC1D1, TSPAN8, ADPRM, SLC38A4, LPAR3, MON1B, NAV3, MYBPC1, ELK4, CAPZB, MAP7D1, UGT2B28, KDM7A, PPP1R15B, SWT1, NT5DC3, EFCAB12, ZNF652, SI, AK5, RASSF3, PRKCH, DNAJB9, PPM1K, FKBP5, HES6, MYOF, C1orf116, NDRG1, NNMT, ADAM7, CAP2, ODC1, OTULINL, MLPH, C1orf21, KDM4B, BCHE, LACTB2, ABCA1, GLI3, NAT1, KLHL29, TNFAIP3, FNBP1L, ARAP2, C2orf76, GCLC, SLC35F2, DOCK8, TLE1, HEBP2, PLPP1, DOCK4, CARTPT, MTERF4, NEDD4L, WWC1, FYRD1, SLC30A7, MBOAT2, ELOVL7, TUT7, TBX15, MAP9, NKX3-1, FZD8, AKAP12, SYNJ1, LIMCH1, ERRFI1, SPDEF, SCAP, CACHD1, ABHD2, FBXO31, ATP1A1, CSGALNACT1, PAG1, SPATA13, ERN1, PSMD8, SLC41A1, TBC1D4, MERTK, TOX3, CHRNA2, ZNF385B, ST6GALNAC1, LONRF1, IQGAP2, TNFAIP2, FADS1, RETREG1, SSR3, PLCH1, SLC25A33, ZBTB7C, ADAM9, THRAP3, TRPM8, SHROOM3, FRK, ELL2, MAPK6, DNM1L, GALNT3, CCDC141, CTNNA2, MTOR, TG, AGR2, TNS1, DHCR24, GOLGA4, MICAL1, POLR2M, JAG1, CDK6, ABCC4, ZNF518B, KCNN2, AFF3, HERC3, TARP, FGD4, ORC5, PEA15, SMS, RHOBTB3, SGK3, UGT2B11, MOGAT2, BCAP29, TRIM36, HS3ST4, LDLRAD3, FRYL, IL6R, PGC, MKLN1, FAM135B, CAMKK2, KCTD3, ANGPT2, KLK3, HIPK2, KLK2, FASN, NFKBIA, CCDC136, MAP2K6, MMAA, KCNMA1, CENPN, SMOX, STARD13, PHLDB2, PTGER4, SPSB1, RHOU, AKAP1, RAB4A, PIAS1, PACS1, CUX2, MTMR9, EDEM3, KIF5C, STXBP6, ALPK3, BEND4, PLD1, ARHGAP26, GLRX2, CNKSR2, MYLK, TMEM65, PLPP6, TBC1D8, TMCC3, SASH1, CTTNBP2, KLF15, GOLIM4, MPZL1, NIPA2, SLC38A1, ENTREP1, CNDP2, HMGXB3, ELAPOR2, ATAD2, STK39, TNFAIP8, PHF8, SPRYD7, TMEM100, SNX25, PYGB, RIN2, GADD45G, FAM174B, ASRGL1, SLC43A1, PPFIBP2, TSKU, FAM110B, DLX1, CORO2A, EPN2, MAP3K20, L3MBTL3, FOLH1, DDC, TNFRSF10B, RBM45, WIPI1, CDC42EP3
Column: elife-27159-fig1-data1.xlsx-Direct_AR_target_genes-Common_genes
Caption: direct AR target genes in the control and 306 in the Bag-1L KO cells (**Figure 1—source data 1**)  Direct AR-target genes in TALEN control compared with Bag-1L KO cell lines

Genes (206): MAPK6, MTOR, ENTREP1, TUT7, IGF1R, CSGALNACT1, FNBP1L, TBX15, HMGXB3, CTNNA2, HOMER2, GREB1, CUX2, KLHL29, SYNJ1, SLC25A33, PYGB, RFX6, DHCR24, ST6GALNAC1, ODC1, TSPYL2, AKAP12, MBOAT2, TMPRSS2, MKLN1, PIK3AP1, STK39, CAP2, MTMR9, MAP7D1, MPZL1, KCNN2, JAG1, LDLRAD3, ELL2, SLC38A1, EFCAB12, CNDP2, KLK3, MYOF, ZNF385B, CENPN, LPAR3, SGK3, ELOVL7, KDM4B, NKX3-1, RASSF3, KCNMA1, TRPM8, FASN, KDM7A, AGR2, ANGPT2, ADAM9, SPRYD7, PHLDB2, PACS1, FRYL, HS3ST4, KCTD3, ADAM7, FBXO31, SWT1, SHROOM3, L3MBTL3, C2orf76, TBC1D8, EPN2, DOCK8, CARTPT, TPD52, KLK2, TNFAIP8, SLC30A7, FADS1, ORC5, PARVA, TRIM36, UGT2B11, MMAA, SCAP, ARAP2, AKAP1, TBC1D1, SASH1, C1orf21, KLF15, PLA2G5, HES6, FYRD1, CAPZB, PSMD8, CCDC136, PLPP6, MTERF4, DUOX1, ZNF652, SPDEF, PPM1K, PLPP1, MICAL1, CAMKK2, RHOU, ABCC4, DOCK4, ADPRM, FKBP5, ATAD2, TNFRSF10B, TARP, SSR3, CORO2A, ALPK3, PPFIBP2, LACTB2, PTGER4, LAMA1, DNM1L, CHRNA2, LIMCH1, BCAP29, SLC38A4, FZD8, NEDD4L, CDC42EP3, SLC35F2, ABHD2, NFKBIA, TG, ELAPOR2, GOLGA4, WIPI1, SMS, MOGAT2, IL6R, FAM174B, DLX1, MERTK, ITGAV, TBC1D4, CCDC141, OTULINL, RHOBTB3, NAT1, NDRG1, NIPA2, HEBP2, TMEM100, LONRF1, WWC1, THRAP3, SPSB1, PRKCH, TSKU, ARHGAP26, MAP9, PMEPA1, DNAJB9, SNX25, ZNF518B, ASRGL1, MLPH, MON1B, HERC3, TNFAIP3, NNMT, NT5DC3, BEND4, FGD4, MYBPC1, ERN1, PEA15, CNKSR2, CDK6, KIF5C, IQGAP2, TMCC3, HIPK2, C1orf116, PHF8, GLRX2, RAB3B, EDEM3, SLC43A1, HK1, FRK, PPP1R15B, ERRFI1, SPATA13, FAM110B, SLC41A1, STARD13, RAB4A, PIAS1, AFF3, RBM45, GADD45G, PGC, ELK4, TEX2, ATP1A1, ABCC1, UGT2B28, SMOX
Column: elife-27159-fig1-data1.xlsx-Direct_AR_target_genes-Common_up-regulated_genes
Caption: direct AR target genes in the control and 306 in the Bag-1L KO cells (**Figure 1—source data 1**)  Direct AR-target genes in TALEN control compared with Bag-1L KO cell lines

Genes (36): TOX3, POLR2M, FOLH1, YPEL2, ZBTB7C, DDC, GALNT3, GCLC, MAP2K6, RETREG1, FAM135B, TNS1, GOLIM4, CPAMD8, SI, ABCA1, TSPAN8, MAP3K20, STXBP6, TLE1, ADD3, BCHE, UGT8, RASSF8, MYLK, PLCH1, PLD1, TNFAIP2, AK5, RIN2, CACHD1, TMEM65, CTTNBP2, NAV3, GLI3, PAG1
Column: elife-27159-fig1-data1.xlsx-Direct_AR_target_genes-Common_down-regulated_genes
Caption: direct AR target genes in the control and 306 in the Bag-1L KO cells (**Figure 1—source data 1**)  Direct AR-target genes in TALEN control compared with Bag-1L KO cell lines

Genes (347): FFAR2, EXOC8, CDH26, MANF, TIPARP, EAF2, STXBP5L, SORL1, TMEM117, SERP1, CPEB4, SLC16A10, CDKN2B, GLRX, CDKN1A, SELENOS, GOLGA3, TMEM62, CFAP69, GPER1, ATP1A2, BCL2L1, SPOCK1, BHLHE41, COLGALT2, CAPN2, LGALSL, STARD4, LRRC4C, EDEM1, ZBTB16, VPS26B, BMP6, F5, SGK1, GTF3C6, SMPD2, RDH10, TMTC2, KIAA0232, CCDC83, KRT8, SGMS1, PLA2G4E, NRP1, ANTXR1, TRAM1, PTK7, GRIP1, EXPH5, USP18, OTULIN, MPC2, GRAMD2A, HSD17B4, EXTL2, THUMPD1, PRUNE2, SLC15A2, SLC38A2, RASL11B, MAP3K6, SLC2A3, MAP1B, PALMD, HMGCS1, ABCB11, FRY, MCTP1, PAQR5, USP10, SLAIN2, FNDC3B, SOWAHB, PKNOX2, ACACB, UBE2J1, ACVR2A, SPRY1, INPP4B, GCNT2, NHERF2, CITED2, GRHL2, VDR, NDFIP2, WNT5A, COL2A1, ST7, VSTM2A, PRDM4, DIXDC1, TMEM164, WDR41, ACAA1, MAP2K4, SFXN5, CHML, TUBA3D, CYTH1, SLC27A2, SEC24B, KCTD1, C9orf152, RNF144B, ADRB1, ARHGAP28, GNMT, LRRFIP2, KLHL13, NTAQ1, SEMA6D, ZDHHC9, KIF13B, GRB10, ACSL3, TCIM, ACAD8, PGM3, SEPTIN11, KLF6, GP2, RAVER2, TRIM2, PER1, TES, TMEM87B, MAOA, PNPLA8, HMGCR, KANSL1L, SYT17, ACOX3, DCDC2, THRB, PREX1, KDM6A, STEAP1, EBF2, MAF, TMPRSS11E, PAK1IP1, SPRY2, B2M, CALU, LRIG3, CADPS2, MAP7, ACADL, B3GAT1, TRIB1, NAMPT, TFEB, KMT5A, DNAJC12, PDLIM5, PTPN1, PDE3A, ANKH, FIGNL1, ETNK2, ISG20, FAM234B, SSBP2, ATF3, B4GALT1, TSC22D1, PARD3B, BIN1, SC5D, ATOSA, KCNN3, STK3, STYK1, SEC24D, PDIA5, PICK1, G3BP2, ATP2B1, SMOC2, APLN, AHNAK, EEF2K, SLITRK6, ARHGAP29, STK17B, RHOB, CDK2AP2, TTN, CDYL2, PGAP1, FOXQ1, BEST3, IP6K3, RREB1, CLDN12, PTP4A3, CYP2J2, PLEKHB2, PPFIA2, RIT2, ROR1, ALB, MRPS18A, CCDC149, ABHD3, ATG16L2, FAM117B, PIK3R1, WWP1, EPS15, SOCS2, CBLL1, MANBA, BMX, KCNH2, YRDC, CTTN, HSD3B1, GTF2E2, ZNF18, CADM1, H4C8, CDCA7, MAGEA11, GLUL, TOM1L2, NFATC2, WDFY2, PLEKHG3, AUTS2, PNLIPRP3, ARL15, GDF15, CD83, PEG10, ADH1C, ALDH1A1, NEURL1, IGSF3, MAN1A1, PIGZ, FAM13C, HMGCS2, CMPK2, ECI2, AR, RNF144A, PKIB, TUBA3E, VEGFA, ASAH1, SLC30A4, FRMD3, IGFBP3, ATP8A1, PLOD2, PTPRM, LRCH1, MEIS1, PTPN21, KBTBD11, TARBP1, BMPR1B, UGT2B4, LIFR, LGI2, ANXA2, KLF4, TP53INP1, TSPAN3, NCAM2, SLIT3, EIF2AK3, SIPA1L2, SORD, PFKFB2, KRT16, F2RL1, FAM111A, TMEM125, FAM111B, ATOSB, CHKA, PLPPR1, HES1, EYA2, SYNM, PTGS1, SRGAP3, ALPK2, PWWP3B, HGD, CHD3, KLF5, SLC7A2, CNKSR3, SELENOP, MIA3, LRIG1, DAPK1, ACSM1, DPYSL5, CDR2, TM4SF1, MANEA, TBXAS1, IQUB, SRM, ATOH8, ATP8B2, GOSR2, GC, C1QTNF3, JAKMIP1, FLNB, SNAPC1, GLCCI1, SDK1, ALDH1A3, ACOT9, CDCA7L, GFM1, MNMIP1, FOXO3, ELOVL5, MATN2, CPEB3, TPM1, HOXC13, TLR5, ADAMTS1, TNFSF15, SLC25A48, S100P, PPP1CB, GASK1B, PTPRU, SCUBE2, DSC1, SEC61A1, BOK, PPP2CB, RRBP1, PLEKHH1, TENT5C, PICALM
Column: elife-27159-fig1-data1.xlsx-Direct_AR_target_genes-Control_only_genes
Caption: direct AR target genes in the control and 306 in the Bag-1L KO cells (**Figure 1—source data 1**)  Direct AR-target genes in TALEN control compared with Bag-1L KO cell lines

Genes (224): KRT8, COLGALT2, DSC1, APLN, TM4SF1, TIPARP, USP18, CDKN1A, HES1, MIA3, GOLGA3, STYK1, CITED2, PTPRM, CADPS2, GNMT, ACSM1, PLEKHG3, SRM, G3BP2, LRCH1, CPEB3, B3GAT1, STARD4, MPC2, ELOVL5, THUMPD1, MAP3K6, TTN, GOSR2, ZBTB16, SPRY2, EIF2AK3, KLF5, MAF, EAF2, SEC24D, ADH1C, WWP1, BCL2L1, TCIM, TMPRSS11E, PWWP3B, TPM1, PDLIM5, PDIA5, LGALSL, EEF2K, SNAPC1, GCNT2, ABHD3, PGM3, USP10, ALPK2, SELENOS, CDK2AP2, PRDM4, CBLL1, PNLIPRP3, OTULIN, PICALM, ATOSA, CFAP69, ATF3, HSD17B4, MEIS1, MAOA, IP6K3, KCNH2, NRP1, SFXN5, RHOB, TOM1L2, HGD, KIF13B, TBXAS1, RDH10, STK17B, ZNF18, SGK1, FAM111B, YRDC, GTF3C6, PER1, ETNK2, FNDC3B, EDEM1, ROR1, GP2, SERP1, SDK1, CTTN, ANXA2, GTF2E2, VPS26B, CDR2, UGT2B4, H4C8, FOXO3, ALDH1A1, TMTC2, DNAJC12, FAM13C, WDFY2, EPS15, ACOT9, ATOH8, SIPA1L2, CALU, GLUL, UBE2J1, LRRFIP2, EXOC8, HMGCS1, MAGEA11, PPP2CB, MANF, PPP1CB, ACSL3, TRAM1, MAP2K4, GRIP1, ADAMTS1, GLRX, SLC38A2, TES, SMPD2, TSC22D1, ANKH, TMEM164, ARHGAP28, TMEM87B, VEGFA, ACADL, NHERF2, RREB1, B2M, PNPLA8, GDF15, ATP8B2, IGFBP3, WDR41, VSTM2A, CCDC149, SELENOP, PLA2G4E, SLC2A3, GFM1, SC5D, ISG20, DCDC2, SLC15A2, KANSL1L, SEC61A1, MRPS18A, AHNAK, LIFR, KRT16, KLF4, KCTD1, ACAD8, PAK1IP1, CPEB4, SPOCK1, TUBA3D, ATP1A2, SOCS2, PFKFB2, INPP4B, NAMPT, SLITRK6, PLEKHB2, EXTL2, ECI2, PLOD2, TMEM125, CLDN12, KIAA0232, HMGCR, BMPR1B, ZDHHC9, PTPN1, TUBA3E, RRBP1, LRIG1, IQUB, TFEB, KLF6, ACAA1, BEST3, F5, ALDH1A3, CYTH1, PEG10, C9orf152, B4GALT1, ACVR2A, PDE3A, ADRB1, ACOX3, SLAIN2, SEC24B, KMT5A, CHKA, SORD, MAP7, CAPN2, CHD3, NTAQ1, ASAH1, CDKN2B, NDFIP2, STEAP1, SEMA6D, MNMIP1, F2RL1, S100P, PTPN21, CDYL2, GRHL2, ATOSB, MAP1B, THRB, PICK1
Column: elife-27159-fig1-data1.xlsx-Direct_AR_target_genes-Control_only_up-regulated_genes
Caption: direct AR target genes in the control and 306 in the Bag-1L KO cells (**Figure 1—source data 1**)  Direct AR-target genes in TALEN control compared with Bag-1L KO cell lines

Genes (123): ARL15, COL2A1, SEPTIN11, BMX, SMOC2, PARD3B, SLC7A2, PPFIA2, JAKMIP1, PIK3R1, HSD3B1, GC, RASL11B, WNT5A, KBTBD11, IGSF3, CDCA7L, NEURL1, RIT2, DAPK1, SORL1, RNF144A, LRRC4C, PAQR5, FAM234B, TSPAN3, GLCCI1, NFATC2, CDCA7, HOXC13, PLEKHH1, ALB, TP53INP1, ACACB, PKNOX2, DPYSL5, SLC25A48, SLC16A10, FIGNL1, PKIB, PTK7, BIN1, CCDC83, PLPPR1, FAM111A, KLHL13, SYNM, KCNN3, EBF2, CHML, TMEM62, FOXQ1, GRB10, VDR, ARHGAP29, PRUNE2, ATP8A1, TMEM117, CYP2J2, RNF144B, EXPH5, ANTXR1, TRIM2, KDM6A, CMPK2, C1QTNF3, SOWAHB, SYT17, EYA2, SCUBE2, GRAMD2A, MANEA, MCTP1, TENT5C, TRIB1, MANBA, DIXDC1, CD83, GPER1, SPRY1, SLC27A2, BOK, SSBP2, SLC30A4, BMP6, TARBP1, PTGS1, CNKSR3, AR, LRIG3, ATP2B1, PREX1, TNFSF15, ATG16L2, NCAM2, PALMD, PGAP1, CADM1, FLNB, GASK1B, CDH26, LGI2, SGMS1, MATN2, SLIT3, FRMD3, ABCB11, HMGCS2, MAN1A1, PIGZ, STK3, FRY, TLR5, PTPRU, AUTS2, BHLHE41, STXBP5L, RAVER2, SRGAP3, FFAR2, FAM117B, PTP4A3, ST7
Column: elife-27159-fig1-data1.xlsx-Direct_AR_target_genes-Control_only_down-regulated_genes
Caption: direct AR target genes in the control and 306 in the Bag-1L KO cells (**Figure 1—source data 1**)  Direct AR-target genes in TALEN control compared with Bag-1L KO cell lines

Genes (57): RANBP3L, PDE4D, SLC2A12, KALRN, LYPD6B, MCCC2, SESN1, UAP1, IL1R1, IGF1, KCNMB4, EGFR, FECH, MPHOSPH9, DLG2, DNAJC1, FOXJ1, DSG4, HEY2, TMEM268, NSMAF, PHACTR2, MEF2C, GNB4, NXPE3, PPFIBP1, BBS4, SPOCK2, LNX2, FBN1, DCLK1, BEND7, FSIP1, CCDC40, PEX10, KIAA1217, GHRHR, ZBTB25, CLDN8, HK2, GNAL, CHN2, TACC2, OPRK1, GBF1, TGM3, ARSG, SMURF1, PARM1, ENDOD1, MICAL2, PKP1, ZC3HAV1, SLC25A20, AAK1, NRXN1, INSIG2
Column: elife-27159-fig1-data1.xlsx-Direct_AR_target_genes-KO_only_genes
Caption: direct AR target genes in the control and 306 in the Bag-1L KO cells (**Figure 1—source data 1**)  Direct AR-target genes in TALEN control compared with Bag-1L KO cell lines

Genes (40): NXPE3, TMEM268, HK2, EGFR, CHN2, FECH, SLC25A20, RANBP3L, CLDN8, GNAL, PEX10, ENDOD1, CCDC40, IGF1, MICAL2, UAP1, FOXJ1, NSMAF, GHRHR, MEF2C, TACC2, GNB4, ARSG, MPHOSPH9, PPFIBP1, PKP1, ZBTB25, HEY2, DNAJC1, IL1R1, SMURF1, ZC3HAV1, PHACTR2, AAK1, SLC2A12, FSIP1, MCCC2, BBS4, GBF1, DLG2
Column: elife-27159-fig1-data1.xlsx-Direct_AR_target_genes-KO_only_up-regulated_genes
Caption: direct AR target genes in the control and 306 in the Bag-1L KO cells (**Figure 1—source data 1**)  Direct AR-target genes in TALEN control compared with Bag-1L KO cell lines

Genes (17): SESN1, SPOCK2, KCNMB4, PDE4D, INSIG2, DSG4, FBN1, LYPD6B, NRXN1, TGM3, PARM1, BEND7, LNX2, OPRK1, KIAA1217, DCLK1, KALRN
Column: elife-27159-fig1-data1.xlsx-Direct_AR_target_genes-KO_only_down-regulated_genes
Caption: direct AR target genes in the control and 306 in the Bag-1L KO cells (**Figure 1—source data 1**)  Direct AR-target genes in TALEN control compared with Bag-1L KO cell lines

Genes (160): IMP3, SRPK1, PUS7, FARSA, IARS1, MTDH, EIF2S3, IQGAP1, SMARCA2, SSR4, HSPA5, SMC4, XRCC5, LRRC59, RPL23, RPS7, HSPA4, CALML5, CSDE1, EEF2, FLII, RPS28, RPLP0, RPL15, EIF3B, MRE11, PYM1, RPL34, RBM15B, TRIM25, PRKACB, USP10, PSMD2, HTATSF1, OLA1, RPL31, LRRFIP1, PLEC, EXOSC4, TOP2B, ACTN4, JUP, SF3B2, RPS6, NUP133, STIP1, EIF3J, PA2G4, PDXDC1, SRP72, RPN1, MTREX, EXOC1, FAAH, RPS18, EIF2A, TUFM, BYSL, POLDIP3, RPS16, EP400, ARPC3, RFC4, CHAMP1, COPG1, CUL3, RPL17, ALYREF, CCT3, RPS2, EIF4G1, CTNNBL1, MYH10, RPS10, PSIP1, CCDC47, WBP11, HDLBP, RPL35A, DDX42, SERBP1, EIF3G, TCP1, MFAP1, RECQL, REPS2, RARS1, G3BP1, TRMT1, GANAB, RPS3, DRG1, CNDP2, RPL10, XRCC6, AR, LDHB, ATP5MF, NAA15, RPL9, AARS1, UTP4, LIMCH1, UBTF, ZNF593, RTRAF, MCM3, SGPL1, RPSA, UGDH, ZC3H11A, SRP68, SPATS2L, SRSF2, AHNAK, HADHA, NARS1, ARCN1, XRN2, KCNN2, RPS11, TLN1, DDX46, ESYT1, RPL18, SRSF11, YWHAG, KTN1, EPRS1, BOP1, HNRNPA1, YTHDC2, BCAS2, DDX3X, SRP54, RRBP1, RPL36, ENO1, GNL2, DNTTIP2, PKP3, LRSAM1, ARVCF, RPL12, AIMP1, ANXA11, RPS26, RPS4X, DIDO1, KHDRBS1, DDX50, POLR1G, ATAD3A, FLNA, EIF3L, RPS14, EEF1A1, STUB1, RPL24, TRA2A
Column: elife-27159-fig2-data1.xlsx-Regulated-Supplemental_Table_X_List_of_gene_products_that_change_abundance_in_response_to_mutation_of_BAG1L
Caption: and co-IP experiments (Figure 2D). Several proteins which exhibited decreased association with CMut Bag-1L (**Figure 2—source data 1**)  List of Bag-1L interactors altered by the BAG domain mutation (≥2 standard deviations of Bag-1L/IgG control RIME)

Paper: PMC5629025
